Paper: PMC5614923
Source: Rummagene, which extracts columns of genes from supplementary tables. Genes are given as human symbols even where the study used another organism, and not in the table's order.

Column: fcell-05-00086.nxml--Target
Caption: been widely reported that microRNAs are involved in many aspects related to cancer (Figure **1**)  Examples of microRNAs involved in the hallmark of cancerMAPK10EGFRTIA1MCL-1BCL-2MMP2KDM4AFAKPH1; PH2; ZO-1SNAI1CPEB2E-CADHERINLKB1HIF1αVHLIRAK1; TRAF6B7-H1
Genes (10): CPEB2, EGFR, KDM4A, MAPK10, MMP2, PTK2, SNAI1, STK11, TIA1, VHL
